Paper: PMC12618697
Gene lists read by software from the paper's tables and supplementary files (Rummagene). Names were converted to human gene symbols, whatever the organism studied; row order is not kept.

Column: 41419_2025_8161_MOESM1_ESM.docx-2-Product_name
Genes (16): ALKBH5, ETS1, FTO, GYS2, IGF2BP2, KDM5A, METTL14, METTL3, NRF1, PECAM1, PMEL, SMN1, TBP, TSC1, TSC2, WTAP
